Gene lists read by software from the paper's tables and supplementary files (Rummagene). Names were converted to human gene symbols, whatever the organism studied; row order is not kept.

Genes (1423): ZBTB7A, OPTN, RORA, ANXA6, ISG20L2, LY6E, TNRC6B, LPXN, OGA, CLEC2B, CDR2, DNAJC1, TMC8, CFL1, FAM3C, LDLRAD4, PRKX, NDUFB10, PMAIP1, AFDN, MBD5, RGS10, EIF3G, F2R, TMEM243, PSMD8, SUB1, TXNIP, YAF2, PPP1CC, HLA-DRB1, EVI2A, SLC25A26, TMEM170A, TMX4, TANK, HOOK2, KIF21A, BLMH, LIMS1, HSPA13, VPS37B, CD53, RPS16, TIFA, CD9, RASAL3, CCPG1, APBA2, CD69, CEBPD, DAD1, RAB8B, RESF1, PIP4K2A, CCDC88C, RHOG, ITGA1, ENO1, TECR, TMEM38B, LSM5, TIMP1, ID3, YARS1, PRELID1, EEIG1, RPL29, MT-ND2, ISG15, SH2D2A, MAFF, IFNGR1, NR3C1, CMC2, SFTPC, SLC5A3, BTN3A1, ANAPC16, MT-CO3, SMIM3, CD3G, CDK12, RGS16, DENND4A, HMGA1, BAZ1A, DDX18, RPLP1, CD48, DDX27, CCL20, XYLT1, TAOK3, STK17B, ACTB, PRPF40A, RASGRP2, PLP2, ACOT9, DNAJB4, KLF9, AMD1, ANKRD28, TIGIT, STARD3NL, REEP5, S100A11, RNF168, BRD7, RPL36AL, TAP1, PPP2R5E, ARPC4, FOXP1, RNPEPL1, MAP2K3, IP6K2, NAB1, ADRB2, CYCS, RNF169, HMBOX1, MLLT3, IFITM2, BTF3L4, AREG, PTPRA, FBXW11, SERTAD1, CD8A, TPP1, DNAJA1, GRAMD1A, IDH3G, CPD, SH3GLB1, CIAO1, LPIN1, RAP2B, SKP1, ETS1, SMC4, HMGB1, S100A10, RPL22, UTRN, ELOC, TNFAIP3, SMS, CD5, SFMBT2, KIF5C, RCAN2, PML, GPR137B, RABEP1, PSME2, S1PR4, RASD1, KIAA0232, RABAC1, HSP90AA1, MPZL3, HECA, NCBP3, REL, SNRPA, UGP2, PSMB3, PPP1R12A, DNAJB1, FXYD5, ADAM19, COX5A, SIK3, MAF, UBE2E3, ATP5MC2, C12orf57, TTN, TGIF1, HOPX, SMARCE1, REX1BD, GIMAP4, MAPRE2, NAMPT, SLAMF1, PRKCA, TNFRSF9, SIRT2, SNRPD2, PDE7A, ITM2A, SESN1, EZH2, PSMB8, ABCG1, RPL30, SYNE1, TBC1D2B, NAA38, MT1X, UFM1, BIRC3, RPS4Y1, SEC61G, LAMTOR4, LRBA, XPO1, CKS2, IST1, CDC42SE2, FABP5, CNPY2, CARD16, SEC14L1, RAB9A, CD99, INPP4A, GZMM, MANF, TMEM120B, C21orf91, TMED10, UQCR10, ORAI1, LIME1, IL18R1, RPS6, NKRF, FOS, PTPN1, HNRNPH1, KLRD1, ATP1B3, CASP3, HMGN4, HLA-DMA, BTG1, AHNAK, ABI1, KLRK1, N4BP2, BACC1, NCOA1, IFT25, TMEM70, MYBL1, TMEM147, CDK6, NFKBIB, MXD1, LAT, MYL12B, ZC3H7A, NBL1, MT-ND5, PRXL2C, MID1IP1, COTL1, METTL9, BANP, GNA13, CMTM6, DUSP5, EDF1, SH2D1A, ZNF331, KDM6B, TWF2, SRPK2, BHLHE40, RPL11, RAB5IF, GABARAPL1, NDFIP1, ATP5F1B, GNL3, ARL6IP5, ATP5MJ, GNAI2, RERE, ISG20, ATF3, SERTAD3, RPL36A, APOBEC3G, RPL12, MOB4, PDE4B, SYTL2, SAMSN1, ARID5B, RPL38, NCOA7, TBL1XR1, EPB41, LRIG1, XRN1, SLFN12L, CEMIP2, TMEM109, ZNF106, IFITM3, CYB5A, ITGAL, H2AZ1, VPS28, FYCO1, CLK1, NFE2L2, RBL2, TNFRSF14, UBALD2, NUS1, SYNJ2, LPAR2, ATG2A, ARHGEF7, RBM39, TRAM1, PGAM1, CCL3L1, PNRC1, CD96, SDF2, CALM3, PLEKHB2, FAM241A, ARL8A, AHSA1, ERBIN, SAMHD1, CBX3, KPNA2, SPRY1, PPP1R35, SNX5, S100A6, NSD3, TMEM107, EXOSC9, HNRNPDL, PGGHG, BUB3, MT-ND1, RAB5A, GLUL, GABARAP, ACAP1, RPL32, RGCC, ZNHIT1, PLEKHJ1, COMMD7, NUSAP1, DBF4, MBNL1, MBNL2, KLRB1, PPP1R18, NFATC3, PAIP1, LDLR, PPP3R1, MYADM, TRAF3IP3, ZBTB10, HLA-F, MAP2K2, DYNC1H1, ACTG1, SPATS2L, HERC5, RCHY1, RGS9, BSG, MT2A, RASGEF1B, NUDT21, PIK3R1, CHD3, SP140, COX8A, CD70, CTSW, TENT4B, PTPRJ, RAC1, PFKFB3, PDE4D, NDUFA13, NR4A3, CHD7, HLA-DRB5, ELL2, SOD1, ARPC2, SLC20A1, TXNDC11, ABRACL, MAZ, IL2RG, GLIPR1, OSBPL8, FOSB, CALR, ANXA5, ZAP70, CD74, ADA, RPL5, HDIP1, ELMO1, DEDD2, CRIP1, STAT5B, SMCHD1, RPS3A, IFI16, NFIL3, STAT4, RAPGEF6, HIGD2A, VCAM1, LAMTOR5, CDK2AP2, CST7, APOL6, LYST, SLC16A1, LYAR, XCL2, DUSP16, SELENOW, NHERF1, ZNF292, SSNA1, GZMA, GPR171, NOSIP, JADE2, CORO1A, ZNF217, JMY, FAM110A, ATP5MC3, SPCS2, VOPP1, KIF5B, RPL37, TBC1D10C, ATG16L1, EEF1G, KDSR, MEX3C, CARD19, CNPPD1, DNTTIP2, ATP5MF, LIMA1, TCF7, GZMB, MDH2, CSK, RPS13, RASGRP1, RNF19A, H1-3, TNFSF14, RANGAP1, KLF2, MACROH2A1, NT5C3A, TBX21, RUNX1, MPHOSPH8, TC2N, TP53INP1, TOPORS, SAP30, BCL7B, CD84, STAT5A, HABP4, UBB, IKZF2, RRBP1, PTK2B, RPL41, PSMA7, CCL5, AIP, PRKCB, SLC7A5, RPLP2, LPCAT1, TRAPPC10, IDH2, FCMR, IVNS1ABP, CCL3, KIF13B, EML4, PARD6G, HSPA6, EZR, PSMB6, TRIM33, CSTB, LRRFIP1, PARP8, SEPTIN6, RDH11, KRAS, CCNH, DTHD1, XBP1, ITPRIP, TRIM26, PSMC5, IL4R, BLTP1, CREBZF, PSTPIP1, LITAF, CD27, ARHGDIB, HPGD, MEF2D, CITED2, HLA-B, FKBP4, NIN, CHST12, PGK1, GUK1, HSPD1, HLA-C, ARL6IP1, RPS6KA5, TOMM5, ARPC5L, CEBPB, IFI27L2, MBP, PLEKHG2, HSPA5, PSMB9, TUBA4A, GALNT10, GBP5, RNASET2, PCED1B, G6PD, RPS4X, RPL10, DNAJA4, ATG3, HMGN2, ATP1B1, LAMP2, APEX1, GLS, RPS15, DUSP2, RPL7, CXCR3, FRMD4B, ERGIC2, TFG, PTGES3, RPS10, KLRC2, NFAT5, MRPL10, ATP6V0B, TENT5C, CCDC107, HSPA4, TGFBR3, LSM2, H3-3B, TARS3, SIGIRR, PPP1R16B, SCAMP2, PSMA5, PDE3B, ADK, HSD17B7, GOLGA8B, PCNX1, CD81, SP110, RPS19, POLR1E, TAGAP, HSP90B1, CNOT2, INPP4B, ZBTB43, CD63, GPR65, METRNL, MT1E, SEMA4D, SOS1, SH3BGRL3, DRAP1, KANSL1, RAC2, MT-ND6, MAN2A1, UBE2L3, SEC61B, HLA-E, CLEC2D, SRSF11, ETNK1, CRY1, ZBTB16, LENG8, PABPC1, RPL8, IFITM1, FDX1, TNF, PCGF5, GSTP1, TXNL1, MTHFD2, PIM1, DYNLRB1, PHIP, BACH2, SERP1, CCR7, FAM111A, ATP5F1A, RBM15, GXYLT1, PTPN7, SLC2A4RG, NCOA2, NDUFS5, LCP1, CCL4L2, MYCBP2, NABP1, KANSL2, CCT4, MAPKAPK2, DR1, MTPN, PPP1CA, VIM, FKBP5, ABCC1, CKLF, FLNA, ARAP2, KAT6B, SIPA1L1, TMSB4X, CTNNB1, GLO1, UBN1, PRRC2B, EVI2B, GCLM, TRPC4AP, USP42, RBFOX2, MYC, ATP6V0D1, ZDHHC20, CD3D, DUSP6, RGS2, ITGA4, DNAJB9, MADD, GLA, NKAP, IL6ST, RPS27A, STX11, CDC34, C1orf21, TMED2, IKBIP, SRSF5, ORMDL3, HLA-A, SRSF4, PELI1, PITPNC1, SRGN, BNIP3, FAM53B, SEM1, RNF167, ERP29, NDUFA12, ATRAID, SS18L2, FKBP11, ATP5F1D, DYNLT3, PSME1, ARHGAP4, ILRUN, NFKB2, GRB2, PPP3CA, LMNB1, MIDEAS, TMC6, VMP1, TPM3, SHISA5, ABHD3, SH3KBP1, CASK, IL7R, RHOF, USP36, RPS5, RPS12, G3BP2, MXI1, TAGLN2, LMNA, ZEB1, NUFIP2, TRMT112, ARHGAP5, COX7A2, COX7B, IKZF3, MAP1LC3A, BAG3, TGFBR2, AP2S1, AOAH, EEF1D, SLC25A25, HIPK1, GIMAP1, PSMB10, FNBP1, IL18RAP, BCL2A1, CASP4, PELO, GADD45B, STOM, A1BG, NAA50, HNRNPUL1, DUSP10, GABPB1, NCOR1, PMEPA1, FOSL2, HSPH1, ISCU, BTF3, PDE4A, RUBCN, PPIB, FAM107B, CARS1, RPL9, PPP1R3B, ATXN1, PCBP2, CAP1, ACADVL, NR4A1, GZMH, IRF1, STK24, TMSB10, STAT1, NACA, SARNP, ARF6, CKAP2, HSPE1, PARP1, FYB1, LSR, DIAPH1, SKI, RPS6KA3, RPL14, LBR, BMI1, TRAF5, TPR, RHOH, TCP1, BTN3A2, PTPRCAP, MAP2K1, RUNX2, FNBP4, ICOS, DDIT3, TERF2IP, GCHFR, RPS24, TOB1, H1-10, TNFRSF1B, PPM1G, TNFRSF18, ITGB2, WIPF1, KLF13, PER1, SURF4, SORL1, CTCF, PHF20, HLA-DQA2, MALT1, H2AC25, MCOLN2, CBX4, IER2, PXN, RPL39, GYG1, ATRX, BTD, TPI1, SH2D3A, TRA2A, CD226, RPS15A, POLB, RPS28, IRAG2, DGKZ, KLRC1, KIF21B, FERMT3, EEIG2, SRRT, PLEK, ITGB7, CFLAR, PRPF38B, SATB1, ARL4A, MYO1F, VAMP5, PLEKHF1, LCK, MCTP2, P2RY8, WNK1, ZFAND5, UBTF, GNAS, BCL2L11, SOCS1, RPL28, LACTB, OXNAD1, RAB21, HERPUD1, MT-ATP6, PARP14, TSC22D3, HLA-DPB1, COX7A2L, SUPV3L1, MIS18BP1, SYT11, MT-ND4, FYN, SSR3, DNAJC7, SMARCA5, RABGAP1L, MAP4K4, CNN2, LDHA, EMD, SEPTIN1, THAP5, CUTA, S100A4, NOLC1, CTSC, CD6, EBP, HSP90AB1, CYTH1, MYDGF, GAPDH, GRK5, SERPINB9, TKT, FURIN, WHRN, MACF1, OTULIN, OASL, CACYBP, HSPA1A, TSEN34, ERH, XCL1, CTSD, SNRPB2, RCAN3, SEC62, NFKBIZ, ST3GAL1, USPL1, RPL10A, TAP2, PRDM1, PDCD1, SLC1A5, NR4A2, JPT1, KLF12, GTF2B, ARHGAP26, ZFP36L2, PPP1CB, MRPS34, LY9, ATP11B, HINT1, UBL3, SSH2, PLAAT4, NFATC2, PRDX6, GIMAP5, UBC, FTH1, TPST2, ITGAE, SEPTIN7, NME2, MRPL18, PRKCH, APOO, HM13, ASXL1, GRAMD1B, CDV3, DSTN, PRF1, CDKN1A, HMGN3, ANKRD11, KHDRBS1, TRIR, PHPT1, RBM17, DUSP4, TRAF3, RASSF3, MAPK1, GPI, RPL34, RBM22, DEGS1, CXCL8, GALM, SFI1, REEP3, BCL6, CLIC1, ABHD17A, CELF2, MECP2, NELFCD, OTUB1, RPL21, CLTA, PBX4, TMA7, RPS26, PPP3CC, RAB27A, PYHIN1, BLOC1S1, GLTP, BCL11B, MARK2, TUT7, CD7, SIT1, CD52, ELOVL5, NAP1L1, DOK2, SLCO3A1, HDAC1, RNF166, CLTB, PERP, UBE2S, KLRG1, CYRIB, CTR9, NFKBIA, SNX9, MYL12A, NKTR, C12orf75, MT1F, LUZP1, KAT2B, TOX, B3GNT2, KIF2A, RPL18, LGALS1, CIB1, BRD9, TAF10, PHACTR2, ZNF250, SVIP, EIF3E, AKNA, BAK1, ARID1B, UBE2L6, SFT2D1, YWHAB, ARRDC2, GOLGA8A, DYNLT1, SMAP2, RPS3, MARK3, RBMS1, LASP1, SOD2, GZMK, AGTPBP1, PTTG1, NINJ1, CARD8, SLAMF7, ITM2C, MXRA7, REV3L, BATF, TXN, CSRNP1, EIF1, PAXBP1, NEU1, AP3S1, POLR2K, CYBA, PTGER2, RBMX, BBLN, LBH, RASA2, CPNE3, SYPL1, CTSS, HNRNPLL, CMTM7, RILPL2, ANP32A, HLA-DQB1, HLA-DQA1, MVD, FHIP2A, IQGAP1, UPP1, EFHD2, CASP1, ANXA1, PIK3IP1, GNLY, HCST, ARID4B, PLEC, RPL6, FUS, RFC1, SAMD3, EIF1B, RPL18A, SBDS, KLF6, ARHGAP25, NOP53, RNF115, KMT2E, CRYBG1, TSC22D4, SERINC5, ELK3, AFTPH, NRBP1, RPLP0, UBE2A, ID2, TRPS1, L3MBTL3, NELL2, PCSK7, CCDC93, BICDL1, ACIN1, MXD4, RALY, TMEM123, PHLDA1, ZEB2, SKAP1, BTG2, UBE2H, AKAP13, PKN1, ACTN4, TSPYL2, SAT1, CHORDC1, SRSF7, GNG2, NFKB1, RNF7, SLC16A3, NOP58, CD164, CH25H, SLFN11, TRAF1, NMRK1, ADGRE5, HDAC3, RPS23, NDRG1, APMAP, ING2, PRKACB, CREM, MAP4K1, RPS21, RPS17, EIF2A, PLIN2, RNF213, MT-ND3, GLCCI1, MT-CYB, OFD1, PFN1, PPP2R5C, ATF4, RNF125, OXSR1, ZBTB11, EEF1A1, DOCK10, GIMAP7, NDUFV2, DHX36, HLA-DPA1, SRPK1, DAXX, ELOA, DLGAP4, IL2RA, ICAM3, DNAJB6, SENP7, JUND, CAPN2, HERPUD2, JAK1, ITM2B, CGAS, CNIH1, ANKRD13D, ENC1, FMNL1, ALDOA, SERF2, IER5L, DSE, EIF4A2, HDGF, ATP5IF1, STK17A, BMAL1, STARD7, DDX6, SSBP4, RNASEK, RAB10, APBB1IP, PSAP, NKG7, ATXN7, UBR2, TNIK, TACC1, GBP1, MT-CO1, KDM5A, DHRS7, ST8SIA4, APOBEC3C, DDIT4, VCP, STAM, EPS15, QTMAN, MGAT5, GADD45G, USP24, RIOK3, MAML3, TYMP, PTMA, NAPA, ODC1, SH3BGRL, ETS2, GTPBP1, CMPK1, NEK7, PSMB2, LRP10, HNRNPU, STING1, KMT2A, SSR4, TNFSF9, CYTIP, PTPRC, CAPG, HAUS3, ZFAND2A, PPHLN1, SETX, ABI3, RBCK1, MGAT4A, POLR2A, ITK, RAB35, SPTBN1, ANTXR2, PHLDA2, CD28, GNB2, GOLGA7, FAM177A1, TRAPPC1, NDUFA2, ESYT2, BRK1, SIPA1, TAPBP, RGS14, CREB1, DENND2D, ZFP36, NLRC5, RAPGEF2, IFNG, RFTN1, AP2B1, RTN4, TRAT1, SIAH2, DBI, ERAP2, GRK2, LSP1, EEF1B2, CMC1, SPTY2D1, AKAP8L, CD37, ARHGAP30, KDM2A, RC3H2, SGMS1, TNIP3, NCKAP1L, SELENOS, EIF2S3, ATP5F1E, SARAF, DCP2, PTGER4, GATA3, JARID2, SURF2, CARHSP1, GABARAPL2, H2AX, CDC14A, UQCRB, DYNLL1, NAP1L4, JAML, HNRNPA2B1, AGO2, ANKRD9, FGFR1OP2, NIBAN1, SLAIN2, BCL7C, CAPZA2, AUTS2, SUN2, SSU72, CCL4, LIMD2, N4BP2L2, IKZF1, PPM1B, HSPB1, RPL27A, GPR174, WEE1, GGA2, SYTL3, PARK7, SLC39A8, SIRAL2, GBP4, PTEN, ASXL2, PGP, EED, MSL3, CRTAM, PRNP, BTBD9, WDR1, CD55, STIP1, ZNRF1, YPEL5, TIPARP, PTP4A2, PLAC8, CD59, SLC4A7, SCLT1, ARID5A, LGALS3, RBPJ, PPDPF, CLNS1A, TPT1, CHSY1, RGS1, ANKRD12, MRPS6, OAZ1, ARRDC3, IFI30, CALM1, PPP1R2, GMNN, CCT3, SQOR, TAMALIN, SF3A2, SLC1A4, THEMIS, CAST, FUNDC2, BTN2A1, LPAR6, MATK, SLBP, OGT, ATP1A1, TMEM14B, SC5D, STK10, RSBN1L, UBA6, KDM2B, UHRF2, ZBTB38, C1orf56, SLC2A3, TERF1, GBP2, ARF4, BRD2, FOXO1, PIM2, CAMK2D, HSPA8, PGRMC2, MT-CO2, CLDND1, HLA-DRA, ODF2L, CCDC32, CCSER2, PLAAT3, ATP2A2
Column: 42003_2026_10299_MOESM3_ESM.xlsx-table_S2_GZMK_vs_GZMK-_CD8_T-table_S2_Differentially_expressed_genes_in_GZMK_vs_GZMK-_CD8_T_cells

Genes (2024): PKN1, ERGIC3, ATP6V0D1, GZMK, DERL2, PTPN2, ATF3, OSER1, KAT6A, MCUB, BLOC1S2, GNG2, PRKRA, RHEB, RGS2, MRPL32, ZCCHC7, SNRK, ASXL2, RSBN1, GPR132, SYNE2, ATP1B3, GLCCI1, GMCL1, CAPNS1, RAB11A, MED10, RBCK1, PIK3IP1, CCDC85B, LLPH, CCNL1, SGTB, NABP1, SNRPF, EIF1, CHPT1, H2AC25, DNAJA1, RBMX, AP2B1, PRDX5, FYB1, ASXL1, MED15, IWS1, PMAIP1, ZCCHC8, SACM1L, HNRNPUL1, MOB2, UBE2K, ITGA1, PAIP2, RANBP2, ZDHHC20, RPL38, CUTA, TIAL1, RABGEF1, TIMP1, USP9Y, AOAH, RFTN1, SDHA, HDGF, GNB2, TMEM170A, ATP13A3, PLIN2, RPL37, RPL9, ZC3H12D, CXCR6, CHMP1B, HMGA1, MRPL55, ARPC5, HLA-DQA2, YAF2, NARS1, MRPL41, CEBPG, LACTB, GLIPR1, ARHGDIB, PPP1R15A, SRP72, FYN, GSK3B, ARGLU1, GFOD1, RPS8, ARID5B, MOB4, PRXL2C, RAB6A, TOP1, GALM, MED4, DNAJC1, IER3, CHST11, MYLIP, SPN, MAPKAPK2, EMC3, RNF167, SUZ12, TMBIM1, ORAI1, DEF6, LPIN2, FAM111A, ARMCX6, UPP1, MRPS30, RNASEH2C, SERP1, AAK1, MAF, NR4A2, UBAP1, CAPN2, PHF1, H2AZ2, DYNC1LI2, ANKRD28, SMARCC2, PSME4, MAP4K1, TMEM131L, SEM1, BCL6, CERT1, IFITM2, INSIG1, PRKACB, PRDM1, GXYLT1, NEDD8, BRD10, CMPK1, RRP7A, YBX1, DOK2, EWSR1, TMX1, ABHD17A, TXNL1, PLCXD2, FBXO33, MXRA7, YWHAZ, PPP1R14B, NFATC2, FOXO3, ITGB1, PET100, BAG1, JOSD1, IQGAP1, RNF168, CARD11, LYAR, EXOSC6, TMSB4X, ACTG1, HLA-DRA, CFL1, JUNB, SSB, PFDN2, DENND1C, THRAP3, SBNO2, COX7C, MORF4L2, LMNA, TIPARP, PTPN1, DGKZ, RWDD1, RALGAPA1, NLRC5, CLIC3, XRN2, ACAP1, IGFLR1, DIP2A, GBP4, CRTAM, CD44, ZBED4, AKIRIN2, CBX4, PTDSS1, TCP1, EIF5B, PDE7A, PGK1, SMS, PARVG, CIB1, MRPL21, RPL36AL, HSPA8, POLR2F, MAX, ARHGAP4, PLAAT3, LAPTM4A, PRPF38B, APOBEC3G, PNN, HMGB1, RPS13, CCDC93, ABHD14B, GNLY, MAT2B, PRPF40A, DIAPH1, DDAH2, TNF, SMARCA4, ANK3, TBC1D10C, MTFP1, HSPA1A, UBL5, WDR33, FAM117A, HSPB1, DR1, DCP2, PSMA2, ARID4B, JAK3, PLEC, STIM1, GADD45GIP1, UXT, DENND4C, EGR1, IGBP1, LIMA1, GDI1, ARHGAP45, MSN, SUN2, RPA3, HMGN1, SLC4A7, XPO1, CITED2, DCTN6, TMEM50A, FLNA, ROMO1, P4HB, TMEM238, WIPF1, SCML4, BBLN, KIF21A, SLC30A1, SMAP2, COA4, SUMO1, CRLF3, COX5B, ADA, KDELR2, JPT1, RAP2B, GLS, HSPD1, CXCL8, HNRNPLL, SELENOT, CD59, NDUFA1, A1BG, CNOT7, CDKN2AIP, SPCS1, MAP4K5, CPNE1, ARCN1, GOLGA8A, TXNDC17, SLC25A25, TSEN54, STAT5A, PIK3R1, TMA7, CHLSN, KLRC4, KLF9, LPP, TRAF3IP3, RALY, KDM4C, HSP90AA1, SCAMP2, ATF4, DBI, PBX4, UNC119, HERC4, ANKRD36C, C21orf91, DDX21, TMEM219, KIF21B, TALDO1, HIVEP1, PLEKHG2, KDM3A, ANKRD13D, ATG2A, PSMG2, ICE1, ATP5MK, TUBA1B, MIDN, PHYKPL, H1-4, EEF1G, CCNH, NKRF, SMC4, SAMSN1, ATP5F1D, IDH2, GBP2, TSPO, SLA2, ZSWIM6, SYTL2, DENND4A, ITGB2, ETNK1, SNRPG, TRAF5, RPS17, COPS5, HSPA5, CRKL, MACF1, HSP90AB1, ADIPOR1, SF3B5, PTPRC, AFF4, H3C4, WAS, NBEAL1, TNIK, NKG7, ARPC3, MT-ND4L, SDF4, SRPK1, C6orf62, NDUFB4, STMN1, RPF1, EMC7, MATK, BIN2, DYNLRB1, GABARAPL1, PKM, DSTN, NEK7, NDUFAB1, GPRIN3, BORCS5, WBP11, SH3BGRL, ARID1A, NDUFB1, LMO4, EIF2AK2, MXD4, SFI1, ISG15, PEBP1, ARL6IP5, MRPL54, GAPDH, TUBA1A, CLIC1, RPL39, SEC62, LAMTOR4, MAP2K2, ZNF394, RPL41, PLEKHA2, SEPTIN6, IRF2, PACS1, DAZAP2, IL21R, PSMD11, TMEM165, HSPH1, ANKRD37, PSME1, ARHGAP15, LMBR1, USF2, SNAP23, ATP5F1B, REV3L, UQCR11, NDUFV1, HLA-E, CEP57, S100A6, LRBA, CYBC1, RASGRP1, MRPL47, RANBP1, SPCS2, HSPE1, PSMA3, ERP44, HK1, SSR3, RCOR1, SPATS2L, DYRK1A, RB1CC1, SUPT5H, ST8SIA4, PPP1R12A, SLBP, CD3D, GATA3, ID3, MAP3K2, NUP153, EMD, ANXA6, CSNK1D, ENSA, SH3KBP1, CSNK1G2, EHBP1L1, PCBP2, TMEM181, MT2A, RPL19, RPL22L1, MDH2, MZT2B, HAT1, TARS3, MX2, SAP30BP, SLFN12L, SEPTIN1, EIF4E3, PPIG, ARHGAP25, UBE2H, PRRC2B, TMEM109, CMSS1, MOB1A, HPGD, ANKLE2, FIS1, SUPT3H, MT-ND1, CREB1, HSPA13, RPLP2, CCM2, GRB2, CHTOP, ALG13, IFITM1, CD52, STING1, MT-ATP6, ACADVL, IRF9, SLC25A4, TMBIM6, FMNL1, TMEM59, ANXA1, PEA15, FRMD4B, DDX39A, UFM1, TAF10, DAD1, SDCBP, UBR2, ARHGEF2, KAT2B, SNRNP27, COX7A2L, NDUFC2, CAPZA2, SPTBN1, GNAS, CCL3L1, BORCS6, CD83, PNKP, SIPA1, RPS14, SYNRG, ANAPC16, SPPL3, NSD2, TSTD1, TOP2B, LBR, ARHGAP30, LASP1, ELOC, SPATA13, ZNRF1, CAMTA1, RPS20, ARHGEF1, TRAPPC1, CBX3, LMNB1, TBL1XR1, BLOC1S1, OSBPL3, DDX3Y, ETHE1, CHURC1, KLF13, BZW1, MIF, DRAP1, RGS9, HNRNPA1, TTC39C, PML, GZMM, FOXN3, BAK1, ATG5, ABI1, BTAF1, MSL1, PHF11, CEP85L, TRERF1, TOPORS, INPP4A, MAP4, EIF1AY, CH25H, PPTC7, TNIP3, SDHB, NAA16, KIF2A, CD58, LCK, HAGH, NT5C3A, GRK6, COPS3, NOP56, CTDP1, IQGAP2, MRPL1, TCIRG1, INPP4B, SMAP1, PHB2, HSPA6, CTDSPL2, PRMT1, JTB, ATP2A3, ATP2B1, TOMM5, SYT11, ITGAE, FHIP2A, IGF2R, GRK5, GLRX, ADGRE5, ITGA4, GABARAP, MYO1F, FAM177A1, NFKBIA, SSU72, PDCD6, TMUB1, PFKFB3, SF3B6, HERPUD2, UBE2N, EEF2, EFCAB14, BTN3A2, N4BP2L2, TMC6, MGST3, ARL8B, RBM17, PPP2R3C, RASA2, CPNE3, PRDX2, QTMAN, TMEM243, POM121, NDUFB9, AHSA1, HLA-DQB1, FDFT1, MT-ATP8, IFI30, KMT2E, PRKCQ, SLC38A2, TMED2, NHERF1, CHMP5, SELENOK, YWHAE, KLRG1, VMP1, PTK2B, POLR2G, RPS26, CD7, DNAJC19, PDIA6, USPL1, EVI2B, ZFAND2A, ATP1B1, MRPS6, PPP1CC, CENPC, SMARCA5, CCDC59, MIER1, EOMES, RARA, HUWE1, DUSP11, CLASP2, POLE3, TPST2, ACSL4, TPSB2, TPT1, CHMP4A, COX5A, UBE2B, ARHGAP26, RPS9, ADNP, RHOF, NTMT1, TAPBP, GPI, NOP10, OSTF1, DEDD2, NUCB2, MACROH2A1, COPS2, HERC1, JAZF1, SINHCAF, SH2D2A, LRPAP1, TOB2, PAF1, ZFAND2B, HLA-DPA1, TSC22D4, DUSP10, ING2, GLG1, TGIF1, ZBTB16, ATP6V1F, CHCHD2, PGAM1, DNAJB11, NAA50, AHNAK, ZNF10, GPSM3, PPP1R35, NPC1, PTOV1, CUL3, CRTC3, FBXL3, XCL2, DNAJA2, PTGES3, IER3IP1, STAT5B, KLHDC2, IRAG2, NIBAN1, DNAJB1, HLA-DPB1, RPL27, RPS16, STOM, KLF6, NFKB2, STIP1, SMIM3, PICALM, NCOR2, AURKAIP1, MAP3K5, PPA1, TYMP, SF3A1, RDX, AHR, SKAP1, SVIP, GCLM, FOSB, DUSP5, VBP1, ZAP70, LY9, OTULIN, TRIM26, OGT, RBM8A, MT-CO3, GPR183, COX7B, JUN, PIK3AP1, BDP1, SH3BGRL3, GIMAP4, VCP, SLAMF1, ZBTB20, MZT2A, STK26, EIF2AK3, EIF4G2, FBXO11, GRPEL1, PPP1R10, ITM2B, S1PR4, PLEKHO1, RPLP0, CDC42, TACC1, GABPB1, RBFOX2, LGALS8, VAPA, TMEM120B, IP6K2, IFNG, PSMB8, RTRAF, CLK1, CCL20, PIGT, PLSCR1, SYNGR2, HOPX, LCP1, VPS36, H3-3A, MGAT4A, CSF1, ZFP36, BTBD9, RPL35, TOX, GYPC, SERPINH1, ELF1, SSBP4, PPP1R16B, CD2, ATP6V0C, H2BC15, IL10, ATRX, GZMA, ARPC1B, CASP4, TNIP2, CREBRF, CREBBP, KRTCAP2, RBM7, ERH, EPB41, SRRM1, MAFF, RSF1, SAMD3, SYTL1, CD226, KDM2B, RNF38, PSTPIP1, DCTN3, TAOK3, TXN, CSK, EEF1B2, PTMS, RPL3, SRP14, IKZF1, ATP6V0E1, WDR83OS, ELMO1, SP110, NDUFB8, TFG, CREBZF, TMC8, PHLDA2, RPL31, BRD7, RBM39, KLRD1, RPL37A, ERBIN, PELO, PDLIM2, TPP1, RASGRP2, RABGAP1L, APBB1IP, GZMH, GTF2B, FXYD5, MAPRE1, BIRC3, ARF4, SEPTIN11, CACYBP, ZBTB11, C12orf75, KDM6A, RPL7, TOB1, STK17B, ATP6V1H, ATP2A2, NOP58, STX6, EIF2S2, XBP1, CHCHD7, CCDC88C, RAB1B, EXOSC9, MBP, FOXK1, LPCAT4, GPR174, NDUFS6, RPL32, SELENOF, KCTD20, SMARCA2, IKZF3, WTAP, KDM2A, MRPL57, RPS27A, DNAJB9, BHLHE40, USP42, EIF3A, AKAP13, UBTF, FBRS, GABARAPL2, SEC61A1, RAPGEF1, PYCARD, BCL2L11, NAB1, TARS1, TTC19, NFE2L2, UQCRQ, VPS26A, GLO1, USP15, POLR2K, SYTL3, TBCD, MTA2, ARID1B, SEC61G, NDUFB6, GSDMD, LSM5, POLR2J3, TTC14, AHI1, RBM22, ATP6AP2, GTPBP1, HEXIM1, SRSF10, BTF3L4, RBM14, ICAM1, TWF2, CTR9, RAB14, ENTPD4, APMAP, HSD17B7, EIF1AX, ILK, TDG, CWF19L2, FGD3, HIPK1, TPM3, ATP5F1A, CIAO2B, BCL2, NOL7, HNRNPU, RHOA, SERINC1, OTUD4, CREM, ZNF581, HLA-DRB5, RBM3, HAUS3, CTSS, UBE2S, SFTPC, COTL1, NASP, SLFN5, CKAP2, AGTPBP1, LUC7L2, SNF8, MTHFD2, ABHD17B, PTP4A2, TAB2, NEDD9, PRKD2, KHDRBS1, PSMB1, IFI27L2, ARHGEF3, SAR1B, RAB21, MAT2A, RPS27L, CD74, TRIM69, MEX3C, SCLT1, TNFAIP8, NELFCD, PRORP, RPL23A, SAT2, FAM53B, PHF3, ZNF331, IL10RA, PARP1, GRAMD1A, COA1, SNRPD1, CALM3, RAB7A, CYB5A, DUSP4, DPY30, ATP6V1A, CAST, TMEM256, APOBEC3C, CHMP2B, SERTAD2, USP22, RPL18A, WDR43, PSMA6, NDUFB2, CEBPB, UBAC2, CDK11A, NUFIP2, SRSF6, CDKN1B, ATP5F1C, TBCA, RPL22, HLA-A, SLIRP, AREG, TNFRSF14, HABP4, TRPM7, ZEB2, AIP, TANK, LRRFIP1, LAG3, ARIH1, SPAG1, ATP6V1G1, SSBP1, B4GALT4, CKS2, BCL7B, LRRC59, RPL13, SMNDC1, HCLS1, TCF7, KMT2A, ZNHIT3, TOMM20, DDT, SF3B2, CCND3, ALOX5AP, RPL29, CALCOCO2, TAGLN2, HNRNPDL, SRSF11, GTF3C1, LPXN, RPS6, SOCS1, RAB11FIP1, RGS1, CALM2, ZC3H13, PNPLA8, LUZP1, SRSF7, TTN, PPP6R1, UVRAG, TPI1, ATP11B, RFFL, ETS2, MT1X, IL6ST, SPEN, OGDH, AIMP1, FOS, HIF1A, RCSD1, PRKAA1, ERVK3-1, PPP1R18, DYNLT3, NFIL3, PCNX1, RTN4, TIGIT, RPL36A, CD27, CFDP1, TCEA1, PPIB, FKBP4, SLC2A4RG, CMTM3, MED21, ALDOA, KTN1, SLC16A3, TMEM258, MFSD11, PA2G4, TNFRSF1B, SATB1, DNM2, TMED10, NAP1L4, ZBTB38, HMGCS1, COPS9, LARP4B, ISCA1, CD6, MTPN, PRMT2, SELENOW, RPS19, VSIR, NELL2, CYLD, SIAH2, TMEM107, SBDS, KDM5A, NICOL1, HERPUD1, ZFP36L2, SP140L, SNU13, S100A4, COXFA4, CNPPD1, LARP1, RMND5A, NIN, SRP9, CHSY1, SEC61B, HADHA, PHLDA1, CHORDC1, CARD8, SNRPA1, TXNIP, ARRDC3, CASP8, POLR1E, GPR171, PABPC4, CRBN, SHOC2, TLN1, CORO1B, MKLN1, NUSAP1, RAC1, YY1, NEU1, VPS28, SETD2, GLIPR2, SELENOM, HPCAL1, SGMS1, PHF20, TMEM39A, CCDC186, DUSP16, NDUFS8, TLK1, TRIM22, ADAM19, USP47, H2AC6, POLR2L, WDR74, CAP1, NRBP1, PAPOLA, FTL, RNPEPL1, PGLS, BIRC6, MRPL33, MRPL20, GLUL, ANKHD1, CD28, UQCRFS1, RNF149, ST3GAL1, LIMD2, MAP4K4, PARP8, ARF6, EDEM1, CORO1A, CNOT6L, TRMT112, ERICH1, ANP32E, SET, GBP1, BLTP1, RSRC2, STK38, HNRNPM, PDCD4, NCOR1, ATP5PD, SNRPB2, PCNP, CDK12, TMCO1, THUMPD1, PHF21A, KMT2C, ATP2B4, CGAS, GPR137B, SUB1, MAP1LC3A, EVL, CD63, SYF2, JAML, SREBF2, SDF2L1, CRELD2, MRPL18, CDR2, DNAJB6, C1orf21, PTMA, ISCU, SF3A2, ZNFX1, DYNLT1, ZC3H12A, KIF20B, TRPC4AP, MANF, BAX, GLTP, IK, NSD3, PDE3B, ASAP1, REX1BD, PAXX, INTS10, TUFM, TBC1D2B, SCFD1, MDM4, MRPL34, SUMO2, CDC42SE1, ZNF217, ATXN1, SLC1A5, LBH, ABCG1, ATP2C1, GTF2A2, SRGN, RBBP6, C1D, POLR1D, MRPS15, RNF111, PITPNC1, BTN3A3, CACUL1, FOSL2, KANSL2, NAA38, UHRF2, PLK3, SYNM, HNRNPH1, PIAS1, DOCK10, WHRN, MORF4L1, COX7A2, REL, SIRAL2, PTPRCAP, BUD31, HSP90B1, MYDGF, FBXO7, N4BP1, ARL5A, CPT1A, PRKX, HP1BP3, CSTB, ELL, PHIP, STK10, TNKS2, IFI16, ID2, COX6B1, SEPTIN9, RPL28, HSPA4, IL16, PPP3CC, MBNL1, CRIP1, SPPL2A, SAP18, LSP1, PDIA4, MT1F, CD3E, RASA3, LDHB, C19orf53, MAPRE2, CALR, TRAT1, ZFAND3, ABCC1, SENP6, STK24, TRAF3, SEC14L1, IL18R1, MYCBP2, MALSU1, BROX, YWHAH, PARP14, WASF2, LYST, NCOA1, LUC7L, CPSF6, ACP1, LSM2, PHTF1, MRPL52, RBM15, USP16, SYNE1, RNMT, ODF2L, DDX24, TMEM167A, EML4, OXSR1, UNC45A, HYOU1, SOD1, PTPN7, HM13, MYL12A, CCL4L2, SP140, ZC3HAV1, PBXIP1, SKP1, ELOA, SRRM2, ICAM3, RASSF3, AP1G2, DENND2D, FKBP8, GLA, IL32, HSPA1B, PCMT1, PELI1, USP36, CTNNAL1, USP9X, DNAJA4, OGFR, YWHAG, SLC16A1, RGS10, NFKBIE, PSMB9, IQSEC1, NFATC3, BANP, ATP5MJ, FAM50A, RCAN3, FLT3LG, EIF4A3, TRANK1, TECR, CBLB, SGK1, KRT10, SNX5, CXCR4, SIVA1, ANKRD12, YES1, NUCKS1, CCT4, GMFG, IRAK1, RPS27, PPDPF, DCXR, NFATC1, TOR1AIP1, ZEB1, HYCC2, ARHGEF7, SEL1L3, JCHAIN, RBIS, TMEM123, ZC3H15, SRPRA, GRAP2, BMI1, DYNC1H1, ZYX, CCNT2, MAGOH, LENG8, TMEM70, REST, YBX3, NFAT5, BABAM2, HOOK2, UCP2, CYP20A1, H1-2, CD69, NR3C1, PIN1, SNX9, TAP2, SPRY1, SNRPN, TAF9, FKBP11, ABLIM1, SPON2, NR4A1, GDI2, TMED9, NFKBID, PSMD12, YPEL5, TUT7, NBEAL2, CASP1, WDR1, AGO2, MRPL22, PREX1, ENY2, CD53, SH3BP1, ALKBH5, MT-ND4, CDC26, LDLRAD4, CXCR3, CAPZA1, RNF115, RPL13A, RAC2, NUP210, TSC22D3, SLC35B1, ABCF1, OXCT1, HMGB2, EEIG2, PTTG1, JARID2, MYO1G, FABP5, RPL30, GHITM, CCDC32, CAMK4, LSM12, PPP2R5C, CMC1, RPL34, LEPROTL1, TGIF2, SNW1, MT-CO2, SRP19, GIMAP1, ATG16L1, CCNDBP1, SAMHD1, R3HDM4, YY1AP1, BACH1, TRAPPC2B, CTSB, ARID2, CLDND1, ERN1, PPM1D, NCBP2, NCKAP1L, RSL1D1, RC3H1, UBE2I, ELOVL5, SRSF3, VAMP2, CHD3, RELT, ITM2A, RLIG1, GYG1, SIK3, ETS1, PRDM2, MPHOSPH8, BST2, EPS15, BUD23, UGP2, RBL2, RABEP1, USP25, CYTH1, BTD, ATP5PB, RPL21, DNAJC8, CMTM7, MRPS12, GIMAP7, EEIG1, KRAS, RYBP, KDSR, PSAP, VIM, PAG1, BOLA2, SEC11A, PTGER2, MAF1, VCAM1, RPS29, NDUFA12, NUMB, MYADM, PLP2, WBP2, MAP7D1, TMEM140, ARL4A, IL2RA, ATP8A1, SENP7, ATM, USP24, C9orf78, HLA-F, SAR1A, DOCK8, LAMTOR5, NAA10, APRT, EFHD2, RPS3A, VAV3, NONO, DAZAP1, TNFAIP3, RESF1, TPP2, KLRB1, PPM1B, MSL2, TRIM8, DTNBP1, IDI1, FRYL, EMC4, GBP5, SLMAP, EGLN2, CDK6, GPCPD1, C18orf32, ABT1, RPL23, SNRPB, TBC1D15, HLA-DMA, RILPL2, CEBPD, ARLN, PSMA4, GZMB, PDCL3, RHOH, LPAR6, PHB1, PRPS1, NPEPPS, ZBTB7A, MED30, WDR6, CYTIP, VPS37B, ACTB, CCNY, ATF7IP, SH2D1A, B4GALT5, ARHGDIA, MT-ND3, SLC20A1, HCST, GOLGA4, MSL3, FUNDC2, NDUFA10, RUNX3, UTRN, EED, CDC14A, SHISA5, FYRD1, SC5D, MRFAP1, BIN1, RPSA, PLCG1, MAML2, MT-CYB, PSMB7, AKAP17A, CANX, ARPP19, PFKP, SLC2A3, RBM6, CCDC88B, NUDT4, RPL36, P4HA1, LAT, GPS2, RALGDS, CCL4, TCF12, BAG3, NDFIP1, UBR5, CHST12, MT1E, RPS3, TRAPPC10, CCNI, CYP51A1, ANKRD36B, PYHIN1, POLR2A, COMMD7, H2AZ1, EZR, TPSAB1, PTGER4, SRPK2, MT-ND5, THAP5, PITHD1, RHBDF2, SNRNP200, SMCHD1, SNRNP70, GNB5, APOL6, MED29, PABPN1, THBS1, PPP2R5A, TGFBR2, ZNF831, PIP4K2A, NDUFS5, GLUD1, CELF2, PPM1G, CLSTN3, MBNL2, GADD45A, VPS13C, MLEC, RABGGTB, EIF3L, DAAM1, MBD5, DDX27, MLLT3, FCMR, RPS24, MT-ND2, ITPKB, TAF7, UBALD2, GSTK1, CARD16, RNF125, P2RY8, RIPOR2, GGA2, C1orf56, MARK2, BRD2, RPL10, BICDL1, AMD1, ARHGAP9, DDX18, WDR26, PSMB3, RPS10, TGOLN2, TAF1D, ANP32B, ZNF638, PPP1CB, SLC25A33, BSDC1, ERAP2, CD3G, TRA2A, VOPP1, YWHAQ, TNFSF9, PRKCH, ZNF644, RPL7A, HIGD2A, SKI, MOB3A, VAMP5, POLE4, FGFR1OP2, CNN2, PTPN6, TRAM1, RPS19BP1, NUDT21, METRNL, SELENOS, TP53INP1, SDHAF2, LIMS1, GPX4, NFKB1, ELOB, EZH2, DNAJB4, R3HDM2, ITGB7, PHACTR2, DNAJC15, LIME1, WAC, N4BP2, F2R, NXT1, IFNGR1, GPR65, SQSTM1, LY6E, TAGAP, SOD2, DCAF5, LDHA, BRD9, LTB, POLD4, COX6C, EIF2S1, ALKBH7, USP3, ELK3, RAP1GDS1, CAPZB, RAPGEF6, SNRPD2, BZW2, CMTM6, RAB5IF, PTPRJ, JUND, SUGP2, PSME2, TAX1BP1, APOO, CYCS, NAP1L1, UBC, DGKD, FOXO1, ATOSA, PARK7, TNFSF14, ATP5PF, ZNF267, MRTFA, GSTP1, EMB, ATP5MC2, PDCD10, MCOLN2, PRF1, PAK2, EIF2A, ISG20, KPNA2, TAF15, PLEK, RPL15, NKAP, OTUB1, PIK3CG, NUDCD2, LRCH3, TUBB4B, EEF1D, POLR2E, TUBA4A, SNRPE, MAN1A1, MCM6, SELPLG, SLC3A2, POMP, EDF1, VCF1, FAM110A, TMPO, SEMA4D, FBXO34, PRKCB, CHCHD10, ZBTB35, CEBPZ, DPH3, SLC5A3, ACIN1, SND1, RPS28, CD81, NECAP2, WEE1, ITGAL, CRYBG1, ZBTB25, CD8B, RAB5A, RPL5, VASP, CSNK1E, ORMDL3, SON, OASL, RHOG, HBS1L, CD55, KLRC1, IFFO2, SETD5, CHD9, RBM25, KCNA3, ATP5F1E, SYAP1, UBE2R2, RORA, STRN, DDX39B, PFN1, CCDC107, GRSF1, FTH1, CCL3, ANXA2, PRRC2C, NDUFA5, OAZ1, TM9SF3, PSMB10, TBCC, STK39, RUNX1, PPP1CA, NCOA2, ZNRD2, COX17, TRAF1, ARHGAP17, TMED7, MEF2D, DUSP6, CFLAR, C1QBP, HLA-DQA1, SRSF5, SPCS3, PIM2, RPL35A, OST4, OXA1L, RACK1, MCTP2, RPL12, ABHD3, PSMD7, SEC11C, PSMD9, LCP2, FAU, TSEN34, HAVCR2, GIMAP2, IRF7, DAXX, CISD2, RASAL3, HMGN2, JMY, AKT3, PLAAT4, ORMDL1, B4GALT1, XPR1, OSTC, PCED1B, RNF113A, EIF1B, SUPV3L1, SNRPA, C11orf58, MIS18BP1, IL7R, LSM8, KIAA0232, ARHGAP35, SLF1, RELB, COG5, RSL24D1, HNRNPA3, CD5, UBE2L6, CSKMT, COX14, XCL1, MXD1, SNX2, CCL5, PDIA3, CSNK2B, BATF, DNAJC3, REEP5, CDK13, RBMS1, CTBP1, ANXA5, ANKRD44, HNRNPH3, STARD7, TBL1X, SERTAD1, OCIAD1, GMDS, THEMIS, PIM1, PIK3CD, CNIH1, CGGBP1, CDC42SE2, KLF12, RPS21, SLA, SEPTIN2, PDE4D, SIPA1L1, REXO2, WNK1, SURF2, RNASET2, COPE, ENC1, FBXW7, PPP2R1A, RPL4, TMSB10, ATP5ME
Column: 42003_2026_10299_MOESM3_ESM.xlsx-table_S3_IPF_vs_Con_GZMK_CD8T-table_S3_Differentially_expressed_genes_in_IPF_vs_Control_GZMK_CD8_T_cells

Paper: PMC13443868 (part 1 of 3)
